Gene lists read by software from the paper's tables and supplementary files (Rummagene). Names were converted to human gene symbols, whatever the organism studied; row order is not kept.

Genes (38): ACSL6, AFDN, ARID1A, CCT5, CDH1, CHEK2, CNOT3, DDX3X, DDX5, ERBB2, ERCC2, FLT3, FN1, FOXA1, FUS, HLA-A, HSPA8, IDH1, KRAS, MAP2K4, MED12, MLH1, MYH11, MYH9, NRAS, NUP107, NUP98, PHF6, PIK3CA, PIK3CB, RFC4, SEC24D, SF3B1, SMAD4, SMARCA4, STAG2, TBX3, TCF12
Column: 10.1074_M116.060301_mcp.M116.060301-6.xlsx-TableS20-Table_S20_Known_and_new_GO_BP_functions_of_breast_cancer_drivers_idenfied_from_Gene2Net_under_FDR_1
Caption: Supplemental Data

Genes (10): ACO1, ATRX, BPTF, CDK12, KRAS, MAP2K1, MYH10, NRAS, NUP98, SF3B1
Column: 10.1074_M116.060301_mcp.M116.060301-6.xlsx-TableS21-Table_S21_Known_and_new_GO_BP_functions_of_colorectal_cancer_drivers_idenfied_from_Gene2Net_under_FDR_1
Caption: Supplemental Data

Genes (14): ACO1, ACTG1, CCT5, CHD4, CSDE1, CTNNB1, EIF4A2, GOLGA5, MYH10, NDRG1, RHOA, SIN3A, STAG1, STAG2
Column: 10.1074_M116.060301_mcp.M116.060301-6.xlsx-TableS22-Table_S22_Known_and_new_GO_BP_functions_of_ovarian_cancer_drivers_idenfied_from_Gene2Net_under_FDR_1
Caption: Supplemental Data

Paper: PMC5217778 (part 4 of 4)
